Paper: PMC13579309
Gene lists read by software from the paper's tables and supplementary files (Rummagene). Names were converted to human gene symbols, whatever the organism studied; row order is not kept.

Column: v1.xml-Table_1-Gene
Genes (6): CDH2, FBXO28, GAPDH, SNAI1, SNAI2, VIM
